Paper: PMC8397748
Source: Rummagene, which extracts columns of genes from supplementary tables. Genes are given as human symbols even where the study used another organism, and not in the table's order.

Column: 41598_2021_96675_MOESM2_ESM.xlsx-Supplementary_Table_1-Unnamed_4
Caption: not against the corresponding native proteins. After incubation with a pool of anti-CCP-positive plasma, 63**2**  Supplementary Information 2
Genes (597): NEDD9, LDHC, HNRNPA2B1, DVL2, EPPIN, LRRFIP2, TPM4, PHF11, CA9, GRAP2, HOOK1, MAPKAPK5, SQSTM1, MAPKAPK3, TAF6L, GTF2A2, TRAF2, ID1, DDIT3, PTP4A2, CA1, IL37, IL24, TUBB, COPS6, FOS, MAP4, TYRO3, SOD2, DUSP6, CD5L, GRB10, CDKN2B, BLZF1, MX1, MALL, DUSP18, STK38, TBL1X, EPHA10, TCF4, SH2B1, KCMF1, KLHL12, SCAND1, HDAC1, MAGEB4, CSNK1G2, PTP4A3, DMRTB1, DCBLD2, ENO1, CDH19, RHOB, MEF2A, TLK2, SHPK, TMEFF2, ELF1, MLANA, CCM2, PHF5A, RPS6KA5, GRB7, PRKCI, MAP2K7, USH1C, RRAGC, DNAJA2, HAGHL, PSME2, IFIT5, ZMAT2, SPATA25, TNFAIP8, CAMK1G, MAL, POU2AF1, SCEL, PSMB3, DFFA, NDUFV3, PPP2CB, CAGE1, IKBKB, MYCBP, ZHX2, BRSK2, STK4, INA, TFPT, ENTR1, PELO, RAC1, MAP3K13, LMNA, ACP3, BMX, ITPK1, MLPH, TK1, LDHA, APCS, TBPL1, NAP1L1, CD276, MAGEB6, DCLK2, EEF1G, UCKL1, ATG7, NDRG2, VPS4A, SUPT4H1, PACSIN3, IKZF1, RALBP1, AHSG, RUFY1, PLAC1, MRPL45, ELK1, PRKD2, PPP2R1A, PRM2, CPXCR1, FAM133A, CDK11B, PRL, GFAP, NR2E3, STK38L, VIM, SIVA1, CASP3, PIP4K2B, DPF2, MLH1, DCDC2, STK32A, NFE2, PRKD3, GRB2, CFAP410, OGG1, STK16, CBFA2T3, HRAS, NR2C2, YWHAG, CASS4, HSPB9, OAS2, ZKSCAN1, RBM46, CDK7, PFKFB3, PPP4R1, SERPINF2, ZC4H2, CEACAM8, CT45A1, PRSS54, CAMKK1, COMMD3, METTL3, NPM1, SGK3, CDKN1A, PRSS50, PDK2, PCBP2, CTAG2, EHF, NDE1, HOXB7, XAGE2, ECI2, DYNC1LI2, ETV7, TSGA10, AFF4, NLK, CCND1, PQBP1, NEK11, TWF1, FMR1NB, YTHDF2, CDC25C, BAG4, S100A7, RPS6KA2, ESRRG, HDAC3, PMF1, DDX53, RPL7A, IL13RA2, RTF2, AIFM2, CNOT9, TPM3, STK3, GNAO1, GGPS1, PTTG1IP, MKNK1, TKT, CASP6, GSTT1, TACC1, NR4A1, TEX101, CCNH, MLX, TBC1D2, PDGFRB, APPL1, CCND2, HUS1, EEF1D, ENO2, CDK14, RAF1, PKNOX1, DNMT3L, STYX, SSNA1, BAD, PYCR1, CASP1, MYCL, RIPK2, SET, TFDP3, ETS2, RPLP1, CITED1, ITGBL1, RPS6KA4, BTF3, PRKAG3, IMPA1, MAGEC2, GAS7, ZKSCAN3, USP10, PSMB10, NELFE, RBKS, ELL3, BRD3, ALOX15B, RAC2, CTTN, TIRAP, CLK3, CTSD, ACAT2, RPS6KB1, MAGEB1, MAGEB2, GAGE1, C1orf174, ITPKB, CCT3, IMPDH1, NHLH1, TCL1A, NRBP2, PSMB9, PFKFB4, RPS6KB2, TSSK2, CDKN2D, NAGK, EPCAM, PPARD, ATXN3, MLLT6, LAD1, HMG20B, UXT, MPZL2, PSCA, FOXI1, RABEP1, AFP, SEMG1, BAG3, LAMTOR3, KCNIP3, DCLK1, VDR, SH3GL1, MCMBP, MIF, CT47A1, FLCN, RABL6, RHOXF2, TPI1, STMN1, NICN1, RPA2, ZSCAN16, RARB, CLK1, NEK7, LY6K, STAU1, STRADA, PHKG2, CDKN2A, SSBP4, PHKG1, NFYB, TSPY1, ARHGDIG, SPART, LYPD6B, MOB3A, IL13RA1, ISG20, INPP5B, IL1A, XAGE1B, PSMD9, TNIP1, GADD45G, STK32C, NFYA, NR1H2, RNF7, PIM2, CAB39L, CTNNB1, LGALS7, CDK16, LCK, HSPB8, ROPN1, FOXR2, PPP1R2C, IFITM1, NR1D2, PTPN20, MPP1, FATE1, IRF5, CNN1, RHOT2, BCKDK, GNG2, CAMKK2, ZSCAN18, PDK4, PDCL3, ACTB, GMEB2, LIMS1, CTAG1A, RARA, HES6, ZFP36L1, MAGEA4, BMP7, ATP5F1B, PPP1CB, STAT1, ZNF207, MAP2K3, DUSP12, RAD51B, SMAD2, RUVBL1, ARL1, CTSE, FMNL2, LY86, PCGF2, NME5, CAMK2B, HEXIM1, PHLDA1, BCL10, AKAP3, ALOX15, HSP90AA1, ID2, TOLLIP, CARD9, MAP4K5, ZNHIT3, ZNF174, PPP2R1B, LY96, CEP55, PHLDA2, PRKX, FOXA3, CRISP2, DBNL, ADD1, PAGE1, CABYR, SGSM3, ANKRD13A, HOMER2, TFG, TSSK6, RPS6KA1, STKLD1, PSIP1, CAMK2G, LDB2, TDRKH, FADD, PKDCC, TBCB, ACVR2A, PRKAR1A, GTF2F1, TACSTD2, LDHB, CKMT2, HCLS1, EAPP, SPANXN4, MASTL, LDB1, IL1B, EHMT2, CD96, MAX, TRIB2, STK10, SLA2, SKAP1, C1D, PCLAF, ACTL7B, FTH1, SDCCAG8, MAPK11, BID, MAGEB3, TRAF1, TEK, TAF7L, SMARCE1, GPA33, MAPK10, CRYAB, MATN3, JADE1, YWHAE, BCL2L14, DKK1, ILRUN, GAS2, TAF5L, STIP1, BATF, KXD1, MAP2K5, MYOG, NRIP3, MAGEA10, MNAT1, NOL4, CHN1, RCAN1, NRF1, ZBTB25, PRC1, DUSP4, PCBD1, THRA, HSF1, BACH1, MLLT11, WDR45B, CT55, ZNF444, PPP4C, PRKRA, FAM50B, APOBEC3G, TCEA2, CDK3, CAMK2A, DAPK2, GNG3, PKMYT1, GOT1, SOCS3, LHFPL6, SCGB1D2, TSSK1B, PKLR, PDE4A, LMO2, GSK3B, PTPN6, ZNF276, PRDX1, NEUROD1, ELMOD1, SPARC, FOXN2, ARIH2, HSPE1, EXOSC4, PSME1, NAP1L3, HIF1A, ASPSCR1, PRKAA2, PDCD2L, VEGFB, ACRBP, CDK2, RB1, PSMD4, GAGE2C, ELF2, HPRT1, SSX2, ASCL1, GLRX3, ABT1, FTHL17, RAD51D, STYXL1, TAGLN, SPANXN1, SMAD4, PSG11, EPS15, SOX10, MED22, RBM6, SOD1, LSM1, MEF2C, DR1, ETV4, USF2, CALM3, P3H4, RING1, KRT8, CBLC, MEIS3, PDPK1, STK11, OIP5, PPP3CA, CTNNBL1, NRBF2, SGK2, ZNF346, PDCD6, CDK19, NME4, S100A8, TSC22D1, ADSL, PTPN1, ZNF593, NAP1L4, UBA3, GATD3, CRADD, GET3, MAEL, SUB1, PSMB8, PIP, EEF1A2, TP63, RUNX1T1, LUZP4, CDC42, SORD, CARHSP1, AAK1, IFI35, MYCN, CALML4, NDRG1, RPS15A, CTBP2, MAPK9, TERT

Column: 41598_2021_96675_MOESM2_ESM.xlsx-Supplementary_Table_1-Unnamed_8
Caption: not against the corresponding native proteins. After incubation with a pool of anti-CCP-positive plasma, 63**2**  Supplementary Information 2
Genes (5): S100P, NAP1L4, MCMBP, PSIP1, NAP1L1

Column: 41598_2021_96675_MOESM2_ESM.xlsx-Supplementary_Table_1-Unnamed_12
Caption: not against the corresponding native proteins. After incubation with a pool of anti-CCP-positive plasma, 63**2**  Supplementary Information 2
Genes (390): PHLDA2, MMP2, HES6, RTF2, AAK1, CBFB, EIF4E, TCEA2, PPARD, IRF5, NHLH1, LYL1, TSGA10, REXO4, TSSK3, IDO1, PIM1, STK16, PABPC1, GAS7, GNGT2, TADA3, PSMD4, CDKN2B, WAS, FEN1, PCLAF, MAPK11, TFRC, SRSF5, GRK2, CASS4, CDH19, VPS72, GRB7, STYXL1, POLR1H, SIVA1, ZNF496, RPL22, USH1C, TLK1, SGK2, GNG11, SOX10, TCL1A, LHFPL6, RAD23B, TBPL1, EEF1D, CLK3, ARIH2, CDK20, STK11, ZSCAN26, NFIB, MAGEB1, MRTO4, GET3, FOSL1, TGIF1, FLT1, TRAF6, RPS6KA2, STK38L, TCF4, MAP2K7, SGK3, TGIF2, NELFE, SRM, GADD45G, SLA2, RCAN1, WWTR1, GRK5, FES, HOOK1, CIDEB, CDC42, RPL5, ALOX15B, LUZP4, BIRC3, ZBTB25, ABI1, PHLDA1, PRPF4, FUS, NDUFV3, DLX3, RPS6KB2, MEF2C, PDK4, AKT3, SUPT4H1, SAV1, GNA15, CDC20, SPACA3, DDX55, RPS6KA1, TSSK2, MRPS30, DDX53, GRB2, MLLT6, ITPKB, FAS, RRAS, BCL10, UCKL1, XAGE2, MAGEB4, HCLS1, BRD3, MAP3K20, PTPN4, RALBP1, CAB39L, HIPK4, PRCC, MYCL, AFF4, PRKACB, VPS4A, CWC27, ELF4, DVL2, ZC4H2, CASP7, PFKFB3, CCNB1, RPL32, MAP4K5, SPATA19, TAOK3, NCK1, MAGEC2, SBDS, LCP1, PLK2, LRRFIP2, FLCN, TOLLIP, SKAP1, FOS, SUB1, GATD3, NOL4, PYGB, CDKN2D, LMO2, PACSIN3, CDKN1A, NFE2, HSPB8, PKMYT1, NFE2L2, GRK6, EHF, GNG4, DBNL, CDKN2A, STK38, TFPT, ASCL1, MAGEB2, FOSL2, PRM2, PDK2, RABEP1, COQ8A, CCND2, PQBP1, TUBB, CCND1, CAMK1G, SSX1, GTPBP1, PSME3, CSNK1D, USP10, SMN2, DUSP18, DCBLD2, RABL6, GAGE1, MLH1, CTNNB1, TRIB2, DPF2, CDK5, CLK1, RAD51, TIRAP, MAP4, PIM2, ELF1, GRAP2, APEX1, DEK, YTHDF2, STK32C, GPATCH2, MAPK13, NICN1, IKBKB, CSNK1G1, ELMOD1, INPP1, BCL2A1, NAGK, GSK3B, NAP1L3, GRB10, RIPK3, MAP2K5, WT1, PSMB3, CDK7, MEIS3, STUB1, NFYB, RAD51B, NR1H2, TSSK6, BATF, GTF2E2, LGALS7, TP63, PDPK1, STK17B, ZNF593, LIMS1, IFITM1, RPS6KB1, EFS, RAF1, RIOK2, MATN3, EAPP, ENO1, CD96, ZAP70, RRAGC, GNG3, NRIP3, PPP3CA, GRK3, SPMAP2, ARRB1, TRIB3, AKT2, LCK, TPM4, RAPGEF4, HDAC4, XAGE1B, RIOK3, PKLR, MAP3K14, PSMB8, MED4, KLF7, PTPN1, PRKACG, PIAS2, STIP1, MTCP1, JADE1, SMAD4, PRKD2, PRKCI, FATE1, DDIT3, CT47A1, HMGN5, CT45A1, APPL1, STAU1, PPP4C, CSNK1G2, RARA, NR4A1, EPS15, RBM6, AKAP3, ETS2, ZMAT2, CDC25C, TRAF1, CARD9, SCAND1, RIPK2, SET, DCDC2, HOXA1, PTPN20, PDE4A, CDK4, IKZF1, PRKD3, ARAF, HMG20B, TBL1X, PRKCH, TSSK1B, STK33, NRAS, ACTB, BAG3, GK2, ACVR2A, MAPKAPK3, STK32A, ATXN3, OIP5, RAD51D, CDK16, ILRUN, ETV7, MAEL, PIN1, DNMT3L, PSMD9, ZNF276, MNAT1, ODF4, PMF1, POU2F2, XIAP, FKBP1B, GTF2A2, CHN1, RPS6KA4, THRA, CAMKV, BMX, BAD, PPP2R1B, PDCL3, PRKAA2, IL1RN, DUSP4, ELL3, SCEL, SSX4, TAF5L, ANXA1, NCOA5, HOPX, RO60, NFKBIA, FGF1, ASPSCR1, SMAD2, HMGB2, TCEAL1, MRPL45, TEK, GNB1, PHKG2, BACH1, SYCE1, FAM50B, KIF9, SRPK2, CCM2, NEK11, ACSL6, ZNF207, SH2B1, SH3GL1, SDCCAG8, ETV4, PRKCB, BAG4, PTPN6, PPP1R2C, PDGFRA, DCLK2, IL21R, PRKCZ, MEF2A, PRDX6, IL37, NEDD9, GFAP, CDKN2C

Column: 41598_2021_96675_MOESM2_ESM.xlsx-Supplementary_Table_1-Unnamed_16
Caption: not against the corresponding native proteins. After incubation with a pool of anti-CCP-positive plasma, 63**2**  Supplementary Information 2
Genes (129): DDIT3, USP10, GSK3B, SGK3, ASPSCR1, ATXN3, TADA3, PDE4A, RTF2, MAGEB4, RO60, TCEA2, FADD, TIRAP, ARL1, MAP4, PRKRA, RPL22, APPL1, RPS6KA1, PPP2R1B, DEK, RBPJ, PCLAF, CLK1, ACSL6, RAD51D, MAGEB2, NAP1L3, HCLS1, CBFA2T3, ETV4, IRF5, GATD3, RPS6KA2, MAGEB1, ABI1, LCK, RAF1, ZNF276, ABCF3, DNMT3L, CSNK1G2, RABL6, AFF4, RUNX1T1, NFIB, CAMKV, ACVR2A, CSNK1G1, CDK7, CD96, RCAN1, SSX1, MNAT1, RPS6KB1, GSTT1, EFS, AKT2, ZNF593, MAGEC2, CDKN1A, CEACAM1, DDX55, FLCN, EEF1D, TPM4, PHLDA1, SCEL, SDCCAG8, ZNF174, ARIH2, BAG3, BCL10, FLT1, TLK1, PQBP1, IKZF1, PDCL3, STAU1, GNG3, TFPT, TCEAL1, NCK1, TBCB, TSGA10, SH3GL1, BTF3, RRAGC, ELMOD1, SKAP1, LIMS1, ZNF207, EPS15, CDKN2D, TAF5L, ACTB, MLLT6, DCBLD2, CASP7, PRCC, CAMK1G, BACH1, ZNF496, IL1RN, HES6, SMAD2, PTPN20, HIPK4, MLLT11, LUZP4, NFYB, KCMF1, PPARD, SPACA3, PMF1, GADD45G, MAP2K5, CASS4, BATF, RIPK3, GRB7, PDK2, NME4, IKBKB, FEN1, LRRFIP2, CT47A1, GAS7

Column: 41598_2021_96675_MOESM2_ESM.xlsx-Supplementary_Table_1-Unnamed_24
Caption: not against the corresponding native proteins. After incubation with a pool of anti-CCP-positive plasma, 63**2**  Supplementary Information 2
Genes (327): ZNF174, AMOTL2, TAGLN, COPS6, BRD3, SPANXN1, TBC1D2, LY86, STK3, PAGE1, PRKAA2, MAGEA10, HSPB8, HDAC1, MPZL2, FOXA3, RING1, S100A7, CTTN, FKBP5, CNN1, FOXR2, IFITM1, GK, PDPK1, SSBP4, DDX53, MCMBP, KRT15, EEF1D, RIDA, LMO2, VPS4A, ZHX2, MYCBP, MX1, HSPB9, PSIP1, MED22, ECI2, SMARCE1, RPA2, CNOT9, MALL, CDH19, CT47A1, DCLK1, BID, HEXIM1, DFFA, ASCL1, ZSCAN18, TKT, CPXCR1, USP10, PTTG1IP, CBLC, VIM, TRAF1, RUNX1T1, MYOG, ODC1, PDCD6, TFG, GNAO1, GMEB2, HSP90AA1, NRIP3, NFYA, PRKAR1A, STAT1, PRKD2, S100A8, RUFY1, HSPE1, POU2AF1, GGPS1, P3H4, TSPY3, VDR, TACC1, UCKL1, MOB3A, PSME2, OGG1, MAP2K3, GPA33, ANKRD13A, MLANA, MKNK1, CRADD, HES6, IMPA1, MAGEA4, TEX101, SHPK, KLHL12, HAGHL, CDK14, PKLR, MAGEB2, KCNIP3, MIF, PRC1, PMF1, PPP1R2C, LDHA, ACTL7B, SOD1, ZKSCAN1, PCLAF, LAMTOR3, GSK3B, SPATA25, CARHSP1, TDRKH, RBKS, PPP2R1A, ADSL, INA, STAU1, TOLLIP, C1D, NRF1, ITPK1, POMK, SIVA1, MEF2A, ID1, HSF1, ALDOA, ROPN1, CDK16, ARIH2, IL1A, GATD3, NAP1L4, SSX2, ELF2, MEF2C, NEDD9, PFKFB4, SPART, LDHB, MAGEB4, SH3GL1, PKNOX1, CTBP2, IMPDH1, DCDC2, SGSM3, HRAS, CASS4, FMNL2, PRL, ATG7, ENO2, SEMG1, CAMKK1, KRT19, CRISP2, PRSS54, TP63, STARD7, YWHAE, IL13RA1, ZSCAN16, OAS2, COMMD3, CT55, GFAP, PSMB9, BCL2L14, ELF1, VEGFB, RPLP1, TPM3, SCGB1D2, SPANXN2, APOBEC3G, TPI1, RHOH, BAG4, NFE2, ACAT2, GOT1, TAF5L, METTL3, CDK19, MLLT11, PDK4, TRAF2, KRT8, CCNH, RPS6KB2, C1orf174, PYCR1, PSCA, TBCB, FAF1, CDKN2A, CBFA2T3, SERPINF2, NRBF2, IFIT5, EPHA10, IRF5, LMNA, CALM3, DYNC1LI2, ARHGDIG, NRBP2, CAMK2B, AFF4, SGK3, MASTL, CRYAB, HDAC3, LDB2, STYX, ARL1, MATN3, TEK, PSG11, TK1, CTAG1A, PCBP2, EEF1G, STK11, PKMYT1, MAPKAPK5, CFAP410, NR1H2, IFI35, ALOX15, NDRG2, CAMK2A, SH2B1, FAM50B, GAGE1, PCBD1, HPRT1, TACSTD2, SMAD2, KXD1, TRIB2, SORD, ITGBL1, ATP5F1B, NME4, TAF7L, RNF7, PRKRA, MAPK9, TSC22D1, CAMKK2, GRAP2, DNAJA2, PIP, CAMK1G, FAM133A, NAP1L3, CTAG2, CCM2, ZNF207, ZNHIT3, DMRTB1, ELL3, PLAC1, YWHAG, EPCAM, ZMAT2, SOCS3, PRDX1, SOD2, RARB, AFP, NR2E3, USF2, TLK2, CITED1, CKMT2, PKDCC, USH1C, FTH1, NEUROD1, CT45A1, TSPY1, NDE1, CAMK2G, HOMER2, CEACAM8, EXOSC4, UBA3, MLX, ILF2, RHOB, PSME3, THRA, NME5, ZC4H2, NR1D2, PCGF2, NUBP2, DUSP6, MAGEB1, ETV4, EAPP, XAGE1B, BTF3, LY6K, DUSP18, SPARC, ESRRG, BRSK2, CALML4, BANK1, FOXI1, RCAN1, IL36RN, FTHL17, PRKAG3, ETS2, LDB1, RBM46, FOXN2, ELK1

Column: 41598_2021_96675_MOESM2_ESM.xlsx-Supplementary_Table_1-Unnamed_28
Caption: not against the corresponding native proteins. After incubation with a pool of anti-CCP-positive plasma, 63**2**  Supplementary Information 2
Genes (541): TAF6L, ACAT2, RIDA, RAC2, PSMB10, MYCN, TUBB, PDGFRB, TFDP3, IL13RA1, ELL3, BAD, MPZL2, MAGEB2, CAGE1, SPANXN1, VDR, LDB2, HNRNPA2B1, MAPK10, CEACAM8, SQSTM1, TAGLN, TWF1, ZNF276, ANKRD13A, MEF2C, CT55, PRDX1, NAGK, BCKDK, PSMB8, CKMT2, BMX, CAMK2G, SSX2, TRAF2, NR4A1, PELO, MATN3, TNIP1, ATP5F1B, IMPDH1, MEF2A, HDAC1, IMPA1, EPHA10, PCBD1, GMEB2, RBM6, PHKG2, EXOSC4, CNN1, CD5L, NEUROD1, SOD2, TKT, TRIB2, SPANXN2, SMAD2, IFITM1, ROPN1, ALDOA, PRL, SPATA25, GPA33, GSK3B, DCLK1, MED22, CARHSP1, STYXL1, MAGEB4, UBA3, ODC1, APOBEC3G, MAPKAPK5, AAK1, HMG20B, OIP5, EEF1D, SUB1, SMARCE1, STK3, CDK16, TAF7L, TIRAP, HRAS, LAMTOR3, PRKD2, NPM1, PTP4A2, CDK2, FLCN, TP63, TSSK1B, OGG1, PHLDA2, TPM1, APCS, NOL4, YWHAG, VIM, CTAG2, RARB, PRKCI, LGALS7, COPS6, PPP3CA, IFI35, SPART, PSMD9, PLAC1, LRRFIP2, STRADA, ACRBP, MLANA, PDK2, ZKSCAN3, SCGB1D2, GNG3, HEXIM1, P3H4, TYRO3, IRF5, MAX, ELF2, AFF4, NDRG1, ZFP36L1, UXT, ELMOD1, YWHAE, NICN1, CCND2, HUS1, ACTB, CAMKK1, CAB39L, TSSK2, PCGF2, NDE1, PRM2, NME5, MAPK9, OAS2, CASP6, HSF1, RCAN1, KLHL12, CBLC, ENO2, KCNIP3, SOD1, STK32A, PRKX, CDK11B, DFFA, HOOK1, CA9, DAPK2, RNF7, BRSK2, NDRG2, MLH1, HOMER2, ARHGDIG, FTH1, CTBP2, HSPE1, EPPIN, RABL6, TOLLIP, ELF1, DDX53, ETV7, GATD3, ZNF346, PSIP1, MYOG, CDKN2D, SERPINF2, ALOX15B, MX1, LY6K, AHSG, RBM46, DR1, PYCR1, PPP4C, TBCB, ZSCAN16, DUSP6, GLRX3, RPS6KA4, GRB7, KRT8, CASS4, ADD1, CCM2, INA, SOCS3, PDK4, GAS2, ID1, PPP2R1B, FMNL2, RBKS, CTNNB1, ITPKB, NEDD9, RPL7A, BAG4, S100A8, TSPY3, STAT1, VPS4A, S100A7, PRKAA2, XAGE2, PHF5A, CASP1, PPP1R2C, IL24, ACP3, TAF5L, PFKFB4, RUVBL1, DUSP4, LAD1, HES6, FAM50B, CDK3, DBNL, UCKL1, YTHDF2, GTF2A2, MAGEA4, RAF1, PAGE1, TSSK6, CDKN2A, PRC1, CITED1, DCLK2, ZNF593, SH2B1, RPS15A, IL1B, GTF2F1, BLZF1, SSNA1, NELFE, LDHA, NFE2, ZBTB25, PACSIN3, NR2E3, ARL1, PMF1, ZC4H2, SSBP4, CCND1, BMP7, PKDCC, IFIT5, STK4, MAP3K13, SGK3, TPM3, INPP5B, CTSE, CAMKK2, MALL, FADD, ZNF444, CAMK2A, HSP90AA1, MAGEB1, ITPK1, PKMYT1, TBPL1, PTPN1, LMNA, PTTG1IP, SOX10, ILF2, FOXN2, PFKFB3, HSPB8, TACSTD2, AFP, FMR1NB, NFYA, CAMK2B, CTNNBL1, MAEL, ADSL, SUPT4H1, NAP1L4, NR1D2, USH1C, DNMT3L, RPS6KA2, CALML4, CRADD, PTP4A3, NR2C2, IL37, LDB1, FAM133A, PKLR, STK38L, PSME1, MYCL, PDE4A, MIF, FTHL17, CDH19, CTAG1A, HOXB7, COMMD3, PSME2, BID, SIVA1, PPP2R1A, C1orf174, NLK, TMEFF2, PSMB9, MYCBP, TBC1D2, LSM1, ILRUN, PIP, CNOT9, SGK2, CEP55, MEIS3, NRBF2, GAGE1, THRA, STMN1, CD276, PPP4R1, GAGE2C, GGPS1, PKNOX1, ENTR1, CCT3, CA1, PSCA, PRSS50, TNFAIP8, MAGEB6, NEK7, TPI1, FOXR2, RPLP1, GAS7, PTPN6, PPP2CB, PHF11, FATE1, MASTL, EHMT2, C1D, MAP2K7, CDK19, MPP1, GADD45G, LY86, RRAGC, RABEP1, RARA, TSC22D1, PHKG1, IL13RA2, RUNX1T1, CDKN2B, LMO2, WDR45B, ATG7, GOT1, PSME3, MAP2K5, GFAP, TSPY1, NDUFV3, EAPP, PCBP2, MKNK1, STK38, TFPT, ALOX15, TACC1, CHN1, ACTL7B, ZSCAN18, NAP1L1, GET3, SMAD4, RING1, XAGE1B, HDAC3, STYX, CARD9, RAD51D, SORD, METTL3, GNG2, PDCD2L, STAU1, TCL1A, RAD51B, SLA2, LYPD6B, USF2, CABYR, GRAP2, RHOT2, TDRKH, NRIP3, PCLAF, STKLD1, CPXCR1, HAGHL, MLLT11, MCMBP, EHF, SET, HIF1A, TLK2, ETS2, MAGEB3, TPM4, ENO1, EPCAM, TBL1X, CAMK1G, HPRT1, MLPH, BCL2L14, CRYAB, SEMG1, RPS6KB2, ASCL1, STK16, DPF2, AIFM2, CASP3, PIP4K2B, IL1A, PSG11, BATF, TCF4, NRF1, LDHC, DYNC1LI2, SPARC, CDK7, KCMF1, ZKSCAN1, PRSS54, ID2, DMRTB1, NR1H2, HSPB9, PDCD6, SGSM3, BTF3, CT45A1, CRISP2, BACH1, LDHB, DNAJA2, PRKAG3, POU2AF1, NHLH1, TFG, NUBP2, ZNF174, HCLS1, CALM3, PIM2, ETV4, SCAND1, MAL, EPS15, SHPK, CDC25C, MAP2K3, LY96, ZHX2, FOXI1, RPA2, PRKRA, AKAP3, ECI2, CFAP410, TSGA10, KXD1, DCDC2, CCNH, RPS6KA5, RIPK2, STK32C, DUSP18, ELK1, TEK, RB1, EEF1G, NRBP2, ZMAT2, ZNHIT3, BRD3, KRT15, SH3GL1, GNAO1, ABT1, ESRRG, RHOB, VEGFB, NME4, CTSD, CDK14, MAGEA10, FOXA3, MLX, ARIH2, FOS, LHFPL6, TK1, RAC1, PRKAR1A, RUFY1, PSMB3, MOB3A, TRAF1, CTTN, DKK1, STK11

Column: 41598_2021_Article_96675.nxml--Protein
Caption: in vivo, we limited the analysis to include only proteins with z scores > **2**  Citrullinated autoantigens targeted by autoantibodiesACAT2AFF4ALDOAC1orf174C21orf2C21orf33CAMK2GCAMKK2CARHSP1CASS4CBFA2T3CCM2CNN1COMMD3CRISP2CRYABCT47A1CXorf48DMRTB1DUSP6E6EEF1DEEF1GENO2ESRRGETS2FGFR1_extFOXI1FOXR2FTHL17GFAPGGPS1GNAO1HAGHLHDAC1HDAC3HRASHSF1ID1IL1AILF2IMPDH1IRF5ITPK1KCNIP3KRT15KRT19KRT8LDHBLEPREL4MAGEA10MAGEB1MAPK8_tv1MAPK9MEF2CMIFMKNK1MLANAMOBKL2AMPZL2MX1MYCBPNEUROD1NME4NPM1NR2E3NRBF2NUBP2ODC1PCBDPKLRPOU2AF1PPP1R2P9PRC1PRKAR1APSME2PYCR1RBKSRBM46RNF7RPLP1RQCD1RUFY1SEPT9aSGSM3SH3GL1SPANXN1SPANXN2SPATA25SSBP4SSNA1SSX2STAT1STAU1STK3TACC1TBC1D2TEX101TFGTKTTPM1TSC22D1TSPY3UCKL1VDRVIMZHX2ZNHIT3
Genes (121): ZNF496, CRISP2, NEUROD1, COMMD3, NAP1L3, IKZF1, HDAC3, CAMKK2, GFAP, MEF2C, ITPK1, AFF4, GGPS1, SGSM3, VIM, P3H4, MLANA, STAT1, PKLR, USP10, CD96, MOB3A, ACAT2, NPM1, PPP1R2C, STAU1, NR2E3, C1orf174, GATD3, APPL1, SSNA1, CFAP410, FTHL17, MPZL2, PSME2, DCBLD2, STK3, CEACAM1, EEF1D, CAMK2G, TBC1D2, CCM2, MAPK9, SSX2, KRT8, FOXR2, GNAO1, TSC22D1, LDHB, HSF1, RPS6KB1, NRBF2, RBPJ, NME4, MIF, CT47A1, CBFA2T3, POU2AF1, MX1, SSBP4, PDCL3, CT55, PRKAR1A, TFG, CARD9, UCKL1, CNN1, SKAP1, LCK, HRAS, CASS4, TACC1, PYCR1, PACSIN3, ZNHIT3, PCBD1, GSTT1, MAGEA10, TEX101, KCNIP3, VDR, FOXI1, DMRTB1, ZHX2, RBKS, CRYAB, MAPKAPK3, RPS6KA1, PDPK1, MYCBP, BAG3, RUFY1, ETS2, MAGEB1, RPLP1, MNAT1, ZNF207, SPATA25, CNOT9, ID1, SH3GL1, LIMS1, RNF7, IL1A, ENO2, MKNK1, SDCCAG8, DUSP6, ESRRG, CARHSP1, IMPDH1, IRF5, HDAC1, PRC1, EEF1G, HAGHL, PTPN20, RBM46, SPANXN1, TKT, RO60

Column: 41598_2021_Article_96675.nxml--Proteins
Genes (104): RUFY1, CFAP410, TSC22D1, PRKAR1A, CASS4, CBFA2T3, TEX101, ODC1, CNOT9, CRYAB, GATD3, KRT8, SSX2, SSNA1, TBC1D2, CT47A1, IRF5, NRBF2, MOB3A, MAGEA10, EEF1D, ESRRG, MPZL2, GNAO1, IMPDH1, MEF2C, PPP1R2C, ID1, RBM46, ETS2, HRAS, KRT15, ZHX2, MKNK1, CNN1, RBKS, ALDOA, P3H4, POU2AF1, CAMKK2, RNF7, CT55, HDAC3, SPATA25, ITPK1, SGSM3, EEF1G, GFAP, FOXR2, MAGEB1, CRISP2, TFG, FOXI1, ENO2, NME4, PYCR1, MLANA, KRT19, NEUROD1, TPM1, NR2E3, STAT1, SH3GL1, GGPS1, CARHSP1, COMMD3, HAGHL, RPLP1, MYCBP, VDR, PRC1, UCKL1, SPANXN1, PSME2, C1orf174, SPANXN2, SSBP4, TACC1, VIM, PKLR, CAMK2G, IL1A, STK3, DUSP6, STAU1, ILF2, TKT, FTHL17, MIF, HSF1, ACAT2, CCM2, MAPK9, NUBP2, PCBD1, MX1, NPM1, AFF4, ZNHIT3, TSPY3, KCNIP3, LDHB, DMRTB1, HDAC1
